Source: Rummagene, which extracts columns of genes from supplementary tables. Genes are given as human symbols even where the study used another organism, and not in the table's order.

Genes (48): CCDC102B, FADS1, PRRX1, LY96, MEX3B, RAB7B, MMD, BMAL1, MAP3K7CL, ZBTB16, CCND3, GAL, PER1, SSX2IP, HMGA1, PDE5A, SH3PXD2B, SQOR, ARID5A, APBB2, PKDCC, NRG1, CIART, CHST7, STOM, PDLIM1, IL16, NR1D2, SYNJ2, FSTL3, TMEM158, PTPRG, RGMB, ANGPTL1, ADARB1, PLXNA2, ADH1B, ARMC8, SEMA3A, SHISAL1, TEF, IER5L, SLC19A2, NNMT, CMKLR2, PTX3, PLA2G4A, NR1D1
Column: FSB2-34-2882.nxml--Gene_symbols
Caption: signatures to evaluate the genomic and non‐genomic interplay of these signature genes. There were 9**2**  List of 48 genes representing the non‐genomic budesonide transcriptional activity in HASM cellsADARB1ADH1BANGPTL1APBB2ARID5AARMC8ARNTLCCDC102BCCND3CHST7CIARTFADS1FSTL3GALGPR1HMGA1IER5LIL16LY96MAP3K7CLMEX3BMMDNNMTNR1D1NR1D2NRG1PDE5APDLIM1PER1PKDCCPLA2G4APLXNA2PRRX1PTPRGPTX3RAB7BRGMBSEMA3ASH3PXD2BSHISAL1SLC19A2SQORSSX2IPSTOMSYNJ2TEFTMEM158ZBTB16

Paper: PMC7027561
